Paper: PMC6895844
Source: Rummagene, which extracts columns of genes from supplementary tables. Genes are given as human symbols even where the study used another organism, and not in the table's order.

Column: Table_2.xlsx-Supplementary_table_S2-Supplementary_table_S2_Integrative_meta-analysis_of_gene_expression_datasets_from_MCI_and_T2D_subjects
Caption: between the MCI dataset (GSE63063) and at least three out of five T2D studies (**Supplementary Table S2**)  Click here for additional data file
Genes (396): DPH3, NTAN1, SUMO2, HIGD1A, BLOC1S6, PUM2, ANGEL2, TANK, YY1, CEP19, TRAM1, KRCC1, METTL25, CEP20, NIF3L1, ARL6IP1, GGPS1, CRLS1, OGFRL1, MGST3, MTREX, ZNF25, BTAF1, MS4A6A, GNA13, CBX3, AGL, ADO, DPH5, PRKRA, TAX1BP1, RNGTT, TRIM13, CYB5R4, HNRNPK, PAXBP1, SNRPG, ACBD3, SARAF, LSM5, WSB1, IFIT3, C1orf52, ZMPSTE24, CYBB, USP38, TMEM126A, TRAT1, YWHAG, ST8SIA4, SF3B1, IFI6, METAP2, COX17, DLD, CHD1, LAMP2, MRFAP1L1, TRIM4, RALA, SACM1L, STX7, EIF3A, AKAP7, UFM1, AP5M1, RBIS, NFXL1, HNRNPDL, USP1, TNFAIP6, ARL14EP, SET, SMG1, MIS12, NUP54, MCEE, VCPIP1, UBE4A, AASDHPPT, TNFAIP8, PTGES3, SRGN, WAC, RNF14, TNFSF10, ZSWIM6, ADSS2, WTAP, VPS36, ZFAND6, API5, SKP1, SON, DPM1, ESD, IFIH1, ALG13, COMMD8, THOC2, PKIA, RPS15A, PHF20L1, PSMC6, LUC7L3, GLIPR1, WDR33, HSP90AA1, CDC5L, BTF3, G3BP2, SSR1, ZNF24, EIF3E, NEDD9, CPPED1, TNFSF13B, BTLA, ACADM, VPS26A, SDHD, MED6, TSEN15, EXOSC3, AP1S2, CDC40, TMED5, XTBD1, PPP4R3B, CBFB, ATP6AP2, NAP1L1, SCAMP1, TDRD7, ZNF14, DNAJC7, KBTBD2, USO1, CCNT2, STYX, RSBN1, NIN, BCLAF1, CD46, AZIN1, NPTN, NCK1, LY96, IFIT2, EIF4A2, ANAPC4, PTPN4, PRRC1, RABEP1, NUDT21, SYPL1, ZNF146, CNOT7, GPBP1, PNISR, FYB1, RPS6KB1, SLC38A2, USP10, ACTR3, SMC4, MRPS18C, BEX4, PARL, ATP1B3, SELENOT, ANKRD12, RAB8B, DDX17, IBTK, INSIG2, MAP2K4, TMEM126B, TSNAX, ABCE1, HEBP2, TMEM245, N4BP2L2, MTRR, WIPF1, TRIR, PCM1, AMD1, RRAGD, PIGF, MAP3K7, RIOK2, DENND6A, PLRG1, RPL31, FAM133B, TRA2B, HACD3, UQCRB, DOCK8, WWP1, SLC35B3, ETS1, DEK, SPTLC1, PIK3R1, TVP23B, GTPBP4, RDH14, CLK1, AKAP11, PPM1B, CUL4A, RAB6A, TMX1, ZNF302, SRP72, METTL21A, MKKS, ATOSA, EEF1D, LMO2, ANAPC13, LRRN3, SAMD9, LEPROTL1, UGP2, NARS1, RNF149, C2CD5, CLEC2D, RNF20, HACD2, NAMPT, PTGER4, DHX15, RPL17, MIOS, GRSF1, PGRMC2, SMC3, PARP9, FH, EIF4G2, ATM, CDKN1B, MAP3K1, CEP44, PPWD1, FAM117B, CNOT8, BUB3, MSH6, MRPS33, THOC7, SS18, ZWILCH, NUCB2, PTPN11, MBNL1, ACTR6, UBE3A, PHAX, MATR3, SF3B6, SMIM14, RPRD1A, GSKIP, PRNP, C9orf78, RAB10, SESN3, NUP37, GPR65, NCOA7, CCR1, THUMPD1, ADK, MAT2B, BIRC3, CRBN, JAK2, UBE2N, H2BC11, PPM1A, PCNP, SPAST, ARGLU1, LEF1, SUB1, BANK1, TRMT13, ARL6IP5, TENT2, HSPA9, SUCLG2, EIF2A, SLC35A1, GNG10, RECQL, KLHL5, PAPOLA, CDC42, TMEM14C, OXR1, SLK, XPO1, EIF3M, NGDN, COMMD10, AHCTF1, STAG2, PPP2R3C, CWF19L2, NOL11, CD36, LMNB1, WAPL, HSD17B11, DCP2, SERBP1, CCNG2, MPC1, MAP4K5, NFU1, DYNC1I2, SCYL2, RPL9, ALG5, TMED7, PSIP1, PTGS2, EML4, IFIT1, ARFIP1, ELF1, PDCD4, LRRK2, CMPK1, RESF1, MSL3, USP15, HNRNPH2, CLEC7A, HERC4, YBX1, TBK1, JMJD1C, SSB, LYST, SLC4A7, PHF5A, OGT, PPIG, ARMC1, RCN2, CEPT1, CD55, SRSF1, CCT6A, RABGGTB, HSPH1, TIPRL, RYK, MBNL2, UHMK1, ARL8B, ZNF277, RWDD1, ARL5A, DDX1, STK26, SNX10, FOXO3, DR1, PSMA5, ADD3, TM9SF3, MIMS2, EXOC1, REXO2, SP3, RBM15, COPS8, CCDC50, COIL, UBE2D3, FBXO11, LMBRD1, PAK2, NOL8, LYPLAL1, ZRANB2, GNG2, WDFY1, RGS18

Column: Table_4.xlsx-Supplementary_table_S4-Supplementary_table_S4_Integrative_meta-analysis_of_gene_expression_datasets_from_advanced_AD_and_T2D_subjects
Caption: the advanced AD dataset (GSE97760) and at least three out of five T2D studies (**Supplementary Table S4**)  Click here for additional data file
Genes (682): SUMO2, NPAT, CROT, PIK3R1, BCL9L, SP3, KBTBD2, CD37, RCN2, TXNDC9, PIGF, MED21, EDEM3, PWWP2A, MAD2L2, NUP133, C5orf24, SOCS5, FBXO7, CDC40, AHCTF1, AHNAK, PTCD3, CAPN7, EIF3J, AGPAT5, BBS10, UGCG, TAF1D, TMOD1, C9orf85, WDR44, PEX3, THUMPD1, NFXL1, RSBN1, SAMD9, CDKN2AIP, PPIG, MTDH, USP1, DYRK2, ATP7A, CACYBP, MRPS18C, AP3M1, HNRNPA0, ZNF14, PCNP, OGT, C2CD5, SNX10, GOPC, AASDHPPT, ZEB2, GLS, BRWD1, RBBP6, TSLIG3B, SLC26A2, CMTR2, MGA, ZNF33A, TBC1D23, DCAF1, C2orf69, KIF27, DNM1L, CNOT7, TWSG1, IGIP, UBE2D3, KRCC1, ZNF25, FCHO2, LEPROTL1, ARHGAP5, FAM135A, ARFIP1, CPOX, PDE3B, EML4, MED23, DIPK2A, GPBP1, SOAT1, EXOC1, NAMPT, IFIT3, STAG2, CLASP2, HSP90AA1, G2E3, LTN1, TRMT13, SMIM13, GOLT1B, PUM2, HNRNPK, INTS6, SLC36A4, VCPIP1, BBOF1, CCDC82, CBR4, UBR5, MACF1, IL6R, SLC12A2, CSNK1G3, ZNF160, NUP54, ARID4A, C1orf52, WTAP, RPAP2, ADD3, UBA6, TMEM126B, RYK, ENPP4, TVP23B, RPS6KA3, UBA5, CASD1, AKAP11, ZNF654, CYB5R4, PAXBP1, SLC25A36, YTHDC2, ETNK1, CNTNAP2, MIER3, SET, NPHP3, USP9X, RPS6KB1, PPP4R3B, TMX1, RABGGTB, HYCC1, PIGN, SNRPG, KMT2C, BTBD1, STK26, MGAM, CDKN1B, PHACTR2, RAPGEF6, SOCS4, TBC1D9, N4BP2L1, ZBTB41, PHF20L1, STEAP4, HEATR5A, LNPEP, AP5M1, GORAB, AKAP9, NAPEPLD, GTF3C3, UBE4A, RALGPS1, ATP11C, CRBN, ATXN3, DDHD1, HAUS6, ZUP1, GPR65, USP38, TAF1, ZNF559, MTNAP1, SPTAN1, PGGT1B, SRSF10, TCP1, RBM12B, GLIPR1, BTAF1, HERC4, SNX16, KLF6, SHPRH, ABCE1, PPM1B, BDP1, UBTD2, PSME4, VPS50, MAP4K5, PIGM, PHAX, PIK3C2A, ARMC1, EIF1AX, WASL, ACTR6, API5, KHDC4, VIRMA, DCAF11, MGAT1, SCML1, YY1, SAMD4A, CWF19L2, POU2F2, SLC35F5, SACM1L, ZNF439, FGFR1OP2, CHM, ALG6, SPCS3, GALNT1, MON2, NMD3, CLK1, ANKDD1A, NAA30, UBR1, RIF1, SNX4, MAP3K7, CCNG2, ANKRD17, NUP160, FBXO28, CLIP4, KLHL5, MZT1, SELENOT, GYPB, CD84, NUDT21, PPM1A, CCNC, FXYD5, ANKRD12, TMF1, LRRC37A3, CRYZL1, TMEM126A, PRPF40A, STRADB, EIF3E, THOC2, PTGER4, EPS15, ZNF644, GTF2E1, PCGF5, UBE2W, AASDH, SYNE2, LRRK2, CMPK1, NUP35, PSMC6, YIPF5, OTUD4, RPL31, ATM, FBXL17, PNISR, TARDBP, MAT2B, RRM2B, HNRNPU, GNG2, ZMYM2, NAA25, TRNT1, ABHD17B, RBIS, MORC3, ATG4C, MOB1A, IMPA1, MBNL2, SLC38A10, HACD2, UFM1, ZRANB2, ZNF567, BANK1, LRPPRC, VEZT, RAB6A, COPS8, WDR36, OXR1, LUC7L3, STX7, DIPK1A, USP31, EIF4E, FBXL3, TMTC3, EXOC5, ARGLU1, METAP2, LRRC58, FKBP8, LMF1, UQCRB, DEK, FBXO11, SNCA, CNOT3, CD99L2, SLC35A3, ABCB10, NUCB2, ZNF12, GNAQ, FAM133B, SMC6, HUWE1, SMARCA5, RAD50, AZI2, ZNF800, ADO, CAPRIN1, RICTOR, DCP2, DCK, VWA8, SP4, BCL11B, SREK1IP1, TTC33, BTN2A1, FRYL, LYPLAL1, SCAF11, RRP15, PREPL, TMEM41A, SCAMP1, ORC5, ZFYVE16, NR1D2, TMEM106B, DDX46, DCAF12, C9orf78, SLC39A6, MXI1, CLEC2D, MIMS2, OSBPL11, HYCC2, BUB3, ITPR2, SYNCRIP, PLEKHF2, ZBTB1, GP1BB, KMT5B, RAB11FIP2, ANGEL2, CD46, ROCK1, CCNT2, H2AZ2, TMEM219, ZDHHC23, PDLIM7, HNRNPA3, ACSS1, LMBRD1, MBTPS2, TPR, SP100, CNST, TTC14, PHC3, ATAD1, GPAM, SPOPL, MATR3, KLHL7, ZNF302, JMJD1C, TIA1, STT3B, CCDC126, SMIM14, TBL1XR1, IGFBP3, SF3B1, RNF145, RAB10, CHI3L1, ATOSA, PTPN22, UHMK1, SUB1, TMED5, USP15, RBAK, STAU2, DLG1, ZDHHC2, SLC39A8, SPTLC1, ALS2, PMS1, USP10, COMMD8, ZNF780A, PTPN11, MAP9, ST6GAL1, SMC4, PTPRC, ACADM, RPS15A, HECTD1, TRPS1, AGL, SRSF1, BTBD7, CEP20, DNAJB14, CPEB2, CREBZF, TBK1, UBE3A, ZNF550, AHSP, ZNF420, PURA, HLTF, ZNF286A, GPR180, GABPA, TSEN15, RAB18, DCLRE1C, CLEC7A, PPP1R12A, CEP44, NCF4, RECQL, ZNF605, MTMR9, KDM5A, DENND6A, RPL17, SNRPD1, ITGAV, ACER3, NCOR1, CCDC66, HSPA13, ZNF260, GPATCH2L, ZNF587B, ZNF532, ARL5A, ARL10, SCOC, RAB28, RANBP2, MYH9, GLCCI1, SMG1, OPA1, TMEM154, MFN1, CR1, TNPO1, LYRM7, SYPL1, OSTM1, TENT4B, AP1S2, MANEA, ANKRD46, ALG13, MBLAC2, TCEA1, PTP4A1, FBXO3, BTLA, WDR20, VAMP4, SFPQ, CEP350, EXOG, B4GALT1, SLC4A7, IDI1, SON, ANKRD36C, VPS54, SUN1, GFUS, DTWD1, PRNP, NAA50, STK38L, SRP72, MAP2K3, MSANTD4, IBTK, EXOSC6, IREB2, ITGA4, ATG12, ZNF45, ARFGEF1, TRA2B, MSRB1, LRRC8C, CHTOP, ACBD3, KPNA3, SYNRG, SLC5A3, RRBP1, GNA13, CBFB, TENT2, DHX36, SLC18B1, SLAIN1, JAK2, BIRC3, PCM1, AP2A1, TRERF1, MIB1, ASF1B, LIMA1, TXLNG, RADX, RIOK2, ZBTB18, CEPT1, GSN, MYNN, ATP2B1, MFSD8, SMARCAD1, ABCA5, CCAR1, HSPH1, RAB3IP, NT5C2, MEX3C, CDC34, NARS1, HNRNPDL, POLR2M, ASF1A, SSB, USP47, LCORL, PIGK, OBI1, MORF4L2, LRG1, NCF1, SNAPC3, BCL11A, GLMN, SNRPE, JMY, FNIP1, PRP4K, SLC35A1, PTGS2, CCDC91, RPL9, TMEM168, ALG10B, ZNF10, RBBP4, CASP8, WDR33, PSIP1, NEK7, SCAF8, SLC38A2, PDE7A, RRAS2, ZNF268, ZC3H14, SLC25A40, KRT1, GPATCH3, NAA38, ZNF146, TRAT1, ZNF84, BCLAF1, GSKIP, UBR3, PAPOLA, CD2AP, WAPL, ESCO1, SERBP1, NXT2, CNIH1, VPS36, SOS1, MTREX, ATAD2B, RNFT1, RDH14, RWDD1, ZBTB21, ZWILCH, SLF1, MAP3K11, CAND1, NIN, MAGT1, CHORDC1, ECHDC1, NAA16, PDHA1, GSAP, DDX17, TRAM1, FAAP20, CSTF3, NEDD1, SLC33A1, RRN3, UBE2N, KLHDC10, MED1, TNFAIP8, SF3B3, FNDC3A, ARAP2, SETDB2, ABCC10, RASA2, MRPL12, TRIM4, GDAP1, MDM4, SGPP1, INSIG2, ARL14EP, PEF1, XIAP, CBX3, DIS3, SQLE, YAE1, MTRR, RUFY3, NAB1, MOSPD1, NEMF, CA1, DCAF13, AAK1, SPAST, MRFAP1L1, PRMT2IP, SS18, SCYL2, GNPDA2, KATNBL1, TSNAX, RBBP5, POLK, METTL21A

Column: Table_6.xlsx-Supplementary_Table_S6-Supplementary_table_S6_Integrative_meta-analysis_of_gene_expression_datasets_from_AD_and_T2D_subjects_excluding_the_dataset_from_children_with_diabetes
Caption: Click here for additional data file
Genes (97): PRP4K, CETN3, CCNC, TIA1, SET, CD2AP, SHKBP1, CLEC2D, INKA2, SRSF1, SF3B6, COX17, LRRN3, PTPN22, UBE3A, BCLAF1, TCEA1, MATR3, RPL9, ATM, CAPRIN1, BTBD1, PTPN4, ITGA4, LUC7L3, OTUD4, SENP6, TRIM13, SP3, NUP160, RPL32, CSNK1G3, ACTR6, IKZF5, MAP3K7, HSP90AA1, TMEM126B, AP1S2, MRPS33, PPM1A, SNRPG, G3BP2, SUB1, PCM1, EIF2A, NGDN, COMMD8, ACADVL, CNOT7, MAP7, RPS15A, DDX1, HELZ2, WDR33, TMEM126A, MBNL3, MORC3, ADD3, TAOK1, ADSS2, SNTB2, COMMD10, MRPL35, GABPA, DEK, APAF1, MRFAP1L1, PPM1B, DPM1, DNAJB14, TSNAX, NAPEPLD, EIF4A2, THOC7, DCK, PSMC6, RWDD1, FBXO3, SLC25A36, SP4, AGPAT5, H2BC11, ARAP2, TNFAIP6, ACADM, ZNF654, EIF3E, ALG13, PDE3B, UBA6, YME1L1, TMED7, HIGD1A, PIK3R1, RPL17, RBIS, TMEM14C

Column: Table_1.xlsx-Supplementary_S1-Supplementary_Table_S1_Shared_genes_between_children_with_T2D_and_MCI_subjects
Caption: the same fold change directionality were shared between children with T2D and MCI individuals (**Supplementary Table S1**)  Click here for additional data file
Genes (113): PDCD4, BTF3, PIK3R1, SKP1, LSM5, TMX1, STYX, UQCRB, IFI6, LEPROTL1, SLIRP, DARS1, PPIG, SMC3, HNRNPH3, LEF1, ETS1, SARAF, TMED2, ZC3H15, NUCB2, UBE2D3, SS18, THOC7, GHITM, BUD31, RALA, HNRNPH2, HNRNPDL, STK26, ID2, NAP1L1, SNRPF, RAP2C, LMNB1, CUL4A, CNOT8, BEX4, MED4, SUB1, SEC61G, RPL31, FABP5, ENSA, WAPL, CCDC59, PAK2, CMPK1, C9orf78, PNISR, UBQLN2, YBX1, SNRPA1, GLUD1, EIF3M, RWDD1, PPP1R2, HNRNPU, ZFAND6, DDX17, BAX, RPS25, UBE2N, TOMM20, WTAP, XTBD1, CBX3, ATP1B3, ATP6AP2, CDKN1B, PGRMC2, CHPT1, G3BP2, RPL35A, MED6, SUMO2, ARPC3, MARCKS, LSM14A, ERH, YY1, SUCLG2, KLF9, SSB, HSPA9, CLK1, ACTR2, EEF1D, LYZ, HEBP2, FOXO3, PAPOLA, TRIR, TMEM123, ARGLU1, ELOC, DENND6A, NFU1, DSTN, RDH14, RAB6A, DNAJC7, B2M, UFM1, ELF2, TFAM, PHF5A, HNRNPA2B1, SMS, NTAN1, HNRNPK, KLHL24, CDC42

Column: Table_3.xlsx-Supplementary_table_S3-Supplementary_table_S3_Integrative_meta-analysis_of_gene_expression_datasets_from_AD_and_T2D_subjects
Caption: between the AD dataset (GSE63063) and at least three out of five T2D studies (**Supplementary Table S3**)  Click here for additional data file
Genes (95): TAX1BP1, SUB1, IFIT1, ARGLU1, CREBRF, PLRG1, ACADM, SENP6, NGDN, RBIS, RPL32, HSP90AA1, SLC35A1, DPH3, RYBP, BCLAF1, CBX3, SNTB2, THOC7, SNRPG, ETS1, VPS9D1, PIGF, MRPS33, MRFAP1L1, DNAJC7, TMEM14C, RDH14, CETN3, PBDC1, H2BC11, PTPN4, CCDC59, UBE3A, EIF2A, MATR3, DEK, CRBN, LY96, ALG13, BTF3, LUC7L3, SMC3, TMEM126B, TMEM126A, CLEC2D, LYPLAL1, SHKBP1, MRPL35, EIF4A2, MRPS18C, NUP37, ARL6IP5, GPBP1, COMMD8, RIOK2, PPM1B, TNFSF10, SF3B6, ANAPC13, HELZ2, RPL31, AP1S2, DDX1, EIF3E, PCM1, WDR33, DPM1, METAP2, COX17, SET, ZNF302, SSB, C9orf78, NCK1, CWF19L2, RWDD1, KRCC1, PPIG, NUCB2, HIGD1A, RPL17, PSMC6, LEPROTL1, SRSF1, RPL9, TNFAIP6, UQCRB, LSM5, HSPH1, ACTR6, RPS15A, INKA2, SLU7, PPP2R3C

Column: Table_5.xlsx-Supplementary_Table_S5-Supplementary_table_S5_Integrative_meta-analysis_of_gene_expression_datasets_from_MCI_and_T2D_subjects_exclduing_the_dataset_from_children_with_T2D
Caption: differentially expressed genes, respectively. The results from each of the meta-analyses are provided in **Supplementary Tables S5**  Click here for additional data file
Genes (830): CYP4V2, DNAJC10, NAP1L1, MKKS, ETS1, SET, IBTK, STK17B, SNX14, METTL25, BLOC1S1, ATP5F1C, EIF2A, TNFAIP6, TMED10, TMEM167B, OXR1, PDCD4, PTGS2, CLEC2D, DNAJA2, SACM1L, COX17, FEZ2, NCOA7, CKS2, NUDT3, HSPA9, RETREG1, CCDC25, TCEAL8, BUB3, TOMM7, NUP54, CEP63, TMEM50B, RNGTT, CCDC14, H2BC11, UTP11, GEMIN6, RNF14, RBM25, MNDA, PARL, SLTM, UBE4A, IFIH1, THOC2, NFU1, OGT, SOD2, FCGR1A, PAK1IP1, RPAIN, CDC5L, MRPL3, RPL5, RB1CC1, ARL8B, SF3B6, PCMTD1, RPS29, NCK1, P2RY13, RBM15, XAF1, TRIM69, PRDX3, PLRG1, SDCBP, BCCIP, MRPS33, CCNG2, CRLS1, BNIP2, HSPA8, PCMTD2, PRKAR1A, NDUFB5, PIGA, LMNB1, CWC15, FUBP3, POMP, GNA13, VAMP7, PAPOLA, PGRMC1, GOLGA8B, SDHD, C1orf52, SP3, TMEM126A, ACAT2, GNG2, BCL2, CCDC50, AZIN1, MRPL58, FBXO11, ADSS2, ZNF146, ZNF91, RAB6A, SH2D1A, GRSF1, CRLF3, SRSF3, TRIM13, MTMR6, USP38, PTPN11, USP15, MPC2, TM9SF2, DNAJC9, CLNS1A, SCAMP1, DECR1, TMEM245, UPF3B, GSKIP, MPZL2, SMNDC1, TLE4, SAR1B, TOR1AIP1, ANAPC13, PPIL3, TMED5, PHF5A, RECQL, RPL3, MRPL45, DR1, ANAPC4, DMTF1, NAMPT, EIF4A2, RAD21, LEMD3, IL13RA1, SRP9, MSH6, SSB, URI1, OPTN, DPM1, CEBPZ, CNOT7, ARGLU1, CHSY1, ARL6IP5, STRAP, RPAP3, MTIF3, DERA, RSL1D1, DHX15, BTAF1, SAR1A, PDCD10, ENOPH1, CSE1L, CCZ1B, COPS4, AK3, AKAP7, ZSWIM6, PIGP, PHAX, MRPL39, AP3S1, SLC66A3, RCN2, HSPH1, RAB21, BCLAF1, ARPC5, KHDRBS1, FXR1, MS4A7, POLR2C, TRAM1, DEGS1, EIF3M, AGL, STXBP3, MRPL51, WDR33, ALG5, PCMT1, ANGEL2, SAMD9, TRIP12, GPR18, RPS6KB1, RESF1, MATR3, SMIM14, NSMAF, RWDD1, TMEM209, PARP9, TRA2B, CPPED1, HNRNPDL, XTBD1, MTREX, RGS10, MIS18BP1, GNG11, FOXN2, BTK, RIOK2, RPL22, EMC6, TAX1BP1, MTHFD2, ITGB1BP1, FYB1, CCT2, NIF3L1, RPL9, GTF2F2, EEF1B2, RNF149, NT5C3A, GTF3A, PGRMC2, DENR, C5orf15, NUFIP2, LRRN3, FNTA, KPNB1, RSL24D1, COPB1, COQ5, FAM133B, METTL21A, HSPA14, RPS27A, CORO1C, XPO1, RPF1, SNRPG, RABGGTB, PPM1A, SSR1, SERBP1, ATF4, PTEN, WDFY1, DDX17, PKIA, AIM2, CARD16, RTN3, HSPA4, TSEN15, WAPL, ZNF277, VMA21, UQCRB, RAB31, PUM3, GTPBP4, MED30, STAT1, ACTL6A, BTBD10, MRPL55, LYRM1, PRDX5, YBX1, ARID4B, HSPD1, USP16, KLHL5, EEF1D, THOC7, HSP90B1, TIPRL, ATP5PB, IFIT1, RPS4X, UFM1, DCTN6, CD46, NGRN, CEP44, MIER1, THUMPD1, CEPT1, GLIPR1, TMEM126B, SLC38A2, EBNA1BP2, DYNLT3, GNB4, FH, MOB4, CHURC1, KTN1, CD55, ADK, HNRNPK, PPA1, ELF1, CHMP5, MTRR, SRSF1, FAM107B, NIFK, WAC, GNG10, COMMD10, CEP20, ZBTB33, ANKRD49, NDUFA12, SPTLC1, WSB1, PPWD1, STX7, MBNL2, DDX1, SLK, DPYD, PPCS, PPHLN1, CWF19L2, PRNP, GDI2, METAP2, OSTC, ASB8, RPL10A, CLEC7A, TMEM243, PTGES3, PPP1CB, SPAST, EVI2A, SREK1, GIMAP7, CASP3, LMO2, CYB5B, VPS29, SUZ12, APIP, FKBP5, MRPS18C, SF3B1, STAMBPL1, ATP6AP2, BTF3, ZNF25, BLOC1S5, ACADM, PTPN12, ACTR6, MALT1, XRN1, RPL17, KYAT3, KBTBD2, YWHAG, TRIR, ZFAND6, EXO5, TRAT1, LIMS1, JMJD1C, RPL6, MS4A6A, RAB5A, AHCTF1, TM2D1, MRFAP1L1, MAP3K7, IFIT2, PGGHG, ISY1, ZCCHC7, PRKRA, KPNA4, TRMT13, COXFA4, NPTN, POLR3GL, IFI44, BEX4, RPS27, NFXL1, LACTB, CUL4A, TNFSF10, ARL14EP, RAB10, SNRK, NBN, NDUFAB1, CMPK1, MIMS2, TIA1, SNRPN, NDUFV2, EFR3A, SMC4, NSMCE4A, WDR75, MRPS31, KANSL2, G3BP2, VDAC3, MAP2K4, ZNF17, MSL3, STAT4, UQCRHL, MPC1, PRICKLE4, PAN3, INSIG2, EIF3A, PSMA5, GCA, TBC1D15, HERC5, MTERF3, LMOD3, EXOSC3, MDH1, NIN, OGFRL1, ATM, ESD, MGST3, CRIPT, AKAP11, ACAP2, RBM34, MAP3K1, ACTR3, PSMA4, GPR65, RPIA, HERC4, RPS24, HACD2, MMD, TRAPPC4, RNF20, KLRC3, COX16, RAB8B, JCHAIN, LY96, BIRC3, TVP23B, BNIP3L, RPRD1A, ARL6IP1, PPT1, LANCL1, TDG, MORF4L1, SRP72, GIMAP2, VBP1, TNFSF13B, IFI6, HSP90AA1, RALA, RPL24, ABI1, STK26, SMARCA2, CCT6A, USP1, DENND6A, PSMC2, NAA20, GPN1, DNAJC7, SLC25A46, ITK, OSTCP2, PDS5A, NARS1, LEPROTL1, AP1S2, RPS20, CCNT2, NIPSNAP2, CYBB, SLC4A7, TDRD7, CCNG1, OSGIN2, MRPL22, ZNF816, TM9SF3, TOP2B, TCIRG1, DYNC1I2, LARP7, MPHOSPH10, JAK2, MRPL35, PWP1, LLPH, PCM1, CAMLG, API5, PSMC6, TENT2, NUCB2, FAM117B, CIRSR, RENBP, PABPC1, COX7B, SLMAP, SIAH1, STAG2, LEF1, BID, WTAP, EPSTI1, RRM1, SEPHS1, UBL5, SRGN, CWC27, CDC42SE2, ABCE1, UBE2E1, N4BP2L2, RPS18, TMEM14B, LSM5, VCPIP1, LYST, ARMC1, THAP12, MRPL18, AP5M1, TMX3, SNRNP27, SH3BGRL, HMGN1, ZWILCH, USO1, SRSF7, MRPS21, TOMM5, TANK, COIL, EML4, WIPF1, MMADHC, EXOC1, DCP2, SNX10, SHTN1, CLK4, OSBPL8, HDAC2, ORMDL1, CD47, SUMO2, HSD17B11, ZMYND11, DSE, SELENOT, PRRC1, CNIH4, LRRK2, KRCC1, UHMK1, UQCRC2, USP10, DPH3, MRPL13, DOCK8, CBFB, ARFIP1, MAP4K5, DLD, SMARCE1, RYK, ORM1, ZNF302, MRPL27, SAMSN1, NTAN1, DPH5, PHF20L1, SARAF, SMG1, PPIG, TMEM181, CCM2, SS18, SUCLG2, MED20, PSMD10, SLC35B3, YTHDC1, RBX1, PAK2, PCNP, HACD3, PFDN5, ZMPSTE24, PLAC8, PPP4R3B, PPM1B, PDCL3, ZNHIT3, RPS15A, STYX, CUL5, CLK1, AK2, UBE2V2, RBIS, EIF3E, CYB5R4, LSM1, FOXO3, CD36, CCR1, CNBP, HEBP2, PTGER4, PAXBP1, SKP1, TBK1, TRIM4, TSNAX, NOL7, HIGD1A, DYRK1A, PSMB8, DUSP12, UGP2, SCYL2, TMEM97, DCUN1D5, CALML4, CDC40, ST8SIA4, C9orf78, LYPLAL1, EBAG9, DHX29, TMEM41B, RSBN1, TTC32, COPS8, PNRC2, SLC35A1, TOPBP1, MCEE, C2CD5, CLINT1, NIPA2, MTPN, CCT8, SUB1, BANK1, AMD1, ACBD3, CEP19, GPR183, AASDHPPT, PUM2, ADO, CDC42, KLHDC2, MRPL15, VPS26A, FCER1A, GRPEL2, CALM2, ZZZ3, YY1, CKS1B, PSMD6, BLOC1S6, EEF1E1, PPP2R3C, NMI, BMI1, RPL31, HNRNPH2, UBE2N, PIGF, ANKRD12, SYPL1, VCPKMT, CHD1, WWP1, EIF4G2, TMED7, ERLEC1, TFB2M, RDH14, ATOSA, CD58, PPP2R5C, LAMP2, ATP1B3, CCNDBP1, ZRANB2, UBE2D3, MIOS, MANF, SRSF6, SP140, ACAT1, CAVIN2, CDKN1B, UPF2, MIS12, RPS13, TDP1, LDHB, CBX3, TXNDC17, HECA, BNIP3, MAT2B, LRRFIP1, PMPCB, LXN, PSMD14, GGPS1, GLRX3, MBNL1, RSU1, RAB27A, ZFAND1, RAB9A, ALG13, SLC35A5, TNFAIP8, CETN3, ANKRD13D, CIAO2A, MED6, SON, LMBRD1, CNOT8, GNL3, BTLA, FKBP14, CDV3, VPS36, RRAGD, RASGRP1, ADD3, ZNF14, SENP6, NUDT21, RPL32, DDX18, NGDN, MGAT4A, MFSD1, REXO2, FAM8A1, ITGB1, ARL5A, RNF19A, MRPS23, PIK3R1, MRPS17, ZNF22, LYSMD2, SESN3, DEK, PCID2, PNN, GPBP1, RABEP1, NOL8, HENMT1, CRBN, PABIR2, PNISR, ARMCX6, CCDC34, NUP37, TXNDC12, PTPN4, SMC3, CYTIP, AGPAT5, NEDD9, LUC7L3, OMA1, TMX1, RGS18, PSIP1, COMMD8, EXOSC8, UBE2Q2, ZNF451, DRAM2, TOMM70, NOL11, PELI2, HPRT1, YIPF4, DDX50, UBE3A, IFIT3, TSC22D2, ATP6V1G1, ABCA7, FAM111A, ANAPC10, OARD1
